Source: Rummagene, which extracts columns of genes from supplementary tables. Genes are given as human symbols even where the study used another organism, and not in the table's order.

Genes (7): TNFRSF11B, NGF, TNFSF11, VEGFA, NTRK1, B2M, MMP9
Column: v1.xml-Table_2-Gene

Paper: PMC3139788
